Source: Rummagene, which extracts columns of genes from supplementary tables. Genes are given as human symbols even where the study used another organism, and not in the table's order.

Genes (73): MYL10, DES, RYR2, ABCB1, NRAP, ATP1A2, CORIN, LDB3, PKP2, MYO3A, ANKRD1, SLC28A3, MYOM3, TNNT3, RARG, TMEM43, MYO10, MYLK, TMPO, MYL5, TGFBI, MYO3B, ILK, MYOF, MYO7A, ACTN2, NEXN, CELF4, TNN, ACTA1, MYT1L, SGCD, TNNI1, MYO1A, RAC2, CRYAB, MYO1H, PRKAG2, CAT, CACNA2D2, MIB2, MYOM2, PRDM16, LAMA4, DSP, ANK2, ABCC9, NEBL, KCNH2, KCNQ1, SCN5A, MYRF, MYO6, SLC22A16, BAG3, MYSM1, MYH7, MYRFL, MYO16, MYO1G, MYOG, MYO7B, MYLK4, CASQ2, RBM20, MYPN, TNNT2, TTN, ERBB3, MYL6B, MYL7, MYH6, FLNC
Column: ijms-23-09261.nxml--Ensembl_Gene_ID
Caption: models with anthracycline-related cardiotoxicity [12,13,14,15]. A total of 76 target genes are listed in **Table 1**  Targets genes studied in this projectENSG00000085563ENSG00000069431ENSG00000143632ENSG00000077522ENSG00000145362ENSG00000148677ENSG00000018625ENSG00000151929ENSG00000007402ENSG00000118729ENSG00000121691ENSG00000101489ENSG00000145244ENSG00000109846ENSG00000175084ENSG00000096696ENSG00000065361ENSG00000128591ENSG00000166333ENSG00000055118ENSG00000053918ENSG00000112769ENSG00000122367ENSG00000197530ENSG00000197616ENSG00000092054ENSG00000106436ENSG00000215375ENSG00000196465ENSG00000106631ENSG00000065534ENSG00000145949ENSG00000228868ENSG00000145555ENSG00000041515ENSG00000166866ENSG00000136286ENSG00000174527ENSG00000095777ENSG00000071909ENSG00000235130ENSG00000238245ENSG00000196586ENSG00000137474ENSG00000169994ENSG00000138119ENSG00000122180ENSG00000036448ENSG00000142661ENSG00000138347ENSG00000124920ENSG00000166268ENSG00000162601ENSG00000186487ENSG00000078114ENSG00000162614ENSG00000197893ENSG00000057294ENSG00000142611ENSG00000106617ENSG00000128340ENSG00000172819ENSG00000203867ENSG00000198626ENSG00000183873ENSG00000170624ENSG00000004809ENSG00000197506ENSG00000120708ENSG00000170876ENSG00000120802ENSG00000120332ENSG00000159173ENSG00000118194ENSG00000130595ENSG00000155657

Paper: PMC9408849
